Paper: PMC8131841
Gene lists read by software from the paper's tables and supplementary files (Rummagene). Names were converted to human gene symbols, whatever the organism studied; row order is not kept.

Column: Data_Sheet_1.csv--Data_sheet_1_miRNA_target_set
Caption: miRNA target set (i.e., targetome; **Supplementary Datasheet 1**)  Click here for additional data file
Genes (323): ACAN, ACBD6, ADAMTS1, AFMID, AGFG1, AMOT, AP3S1, ARHGEF37, ARL5B, ARLN, ARMC1, ASXL1, ATP11A, BAZ1A, BCOR, BDNF, BEND4, BPIFC, BRWD3, BTF3L4, C1QC, C20orf202, C5orf24, CADM1, CADM2, CALHM4, CASD1, CBLL1, CBX5, CCDC138, CCN1, CDK15, CFAP97, CFLAR, CGGBP1, CHN2, CIMAP3, CLDN7, CLEC17A, CLVS2, CNOT1, CNTNAP3B, COL9A1, CPEB2, CREB1, CREBRF, CWC22, DCLRE1C, DCUN1D5, DDI2, DDX43, DDX52, DDX53, DIP2C, DIPK2A, DIRAS2, DOP1B, DSEL, ECM2, EDIL3, EDNRB, EEF1AKMT3, EIF1AX, EPC2, EPHA3, EPM2AIP1, ERBIN, ERRFI1, FAM168A, FAM184A, FAM227A, FBXO11, FBXO33, FERMT2, FOXP2, FRMD4B, GABARAPL2, GABBR2, GABRG1, GCOM1, GIGYF2, GIN1, GNL1, GOLGA8A, GOLGA8B, GOLGA8H, GOLGA8K, GOLGA8M, GOLGA8N, GOLGA8O, GOLGA8R, GPATCH2L, GPR22, GPR85, HDGFL3, HERC2, HES1, HLF, HNRNPR, HS2ST1, HTR2C, IFIT5, IHH, IKZF1, IL10RA, IL15, ING2, INPP5F, INSIG1, IRAK2, IRGQ, ISX, ITFG1, ITGAV, JAK3, KAZALD1, KCNJ1, KIF5B, KLF7, KLHL13, KPNA1, KSR2, LAMC1, LCOR, LEPROT, LPAR5, LPCAT2, LPL, LZTFL1, MAML2, MAOA, MAPK4, MARCKS, MBNL1, MCCC1, MCTS1, METTL21A, MFAP3, MOCS3, MON2, MSH3, MSTN, MTCH1, MTCP1, MXD1, MZT1, N4BP2L2, NAA30, NAT8, NAV1, NBEA, NECAP1, NEIL2, NEMF, NEO1, NFAT5, NFIB, NIBAN3, NID1, NME9, NOVA1, NPAS2, NPTX2, NUP160, NUS1, NYAP2, OLA1, OLFML2B, ORC5, OSBPL3, OXGR1, P2RY12, PAICS, PAK3, PCBD1, PCMTD1, PDC, PDLIM5, PDXDC1, PDZD2, PEX13, PITPNB, PKD1, PLCL2, PMP22, PMPCB, POLR2M, PPM1E, PPP1CB, PPP1R3B, PPP3CB, PPP6C, PRKAR1A, PRRG1, PSG6, PSG9, PSMC6, PSTPIP2, PTAR1, PTER, PTPRC, PTPRQ, PUM2, QKI, RAB12, RAB18, RAB21, RABEP1, RAI14, RANBP10, RAP1B, RB1, RBM24, RBM8A, RBMS2, RFX3, RGS6, RHOA, RHOT1, RLF, RNF103, RNF13, RORA, RP1, RPF2, RPS3A, RREB1, RUNDC3A, RUSC2, SAT2, SCN2A, SCOC, SENP6, SERBP1, SHC3, SIGLEC6, SKIC8, SLC10A2, SLC35E4, SLC6A11, SLIT2, SMARCA2, SMARCD1, SMC1A, SMC6, SMIM13, SNRNP48, SNX18, SNX20, SOCS5, SORCS1, SP100, SPAST, SPATA4, SPECC1, STAT2, STRN, STXBP5, TASOR, TBC1D30, TBX19, TCEAL4, TENM1, TENT5A, TFAP2B, TFCP2, THBD, TM9SF2, TMEM140, TMEM167A, TMEM17, TMEM184B, TMEM263, TMEM39A, TMEM41B, TP53RK, TPD52, TRA2A, TRIM48, TRIM67, TRIM68, TRNT1, TRPM7, TRPV3, TXNDC16, UBN2, UBR7, UGT2B15, ULK2, UPP2, USP12, USP15, USP47, USP49, VAPB, VCAN, VGLL3, VPS13A, VPS13D, WDR33, WNT2B, YME1L1, YTHDF2, YWHAH, ZBTB38, ZC3H7A, ZC4H2, ZFP1, ZNF117, ZNF189, ZNF260, ZNF317, ZNF398, ZNF436, ZNF445, ZNF516, ZNF558, ZNF572, ZNF607, ZNF619, ZNF695, ZNF92, ZPR1

Column: Data_Sheet_2.csv--Dtata_sheet_2_HTT_interactome_extracted_from_BioGRID
Caption: build 70000. The HTT interactome was extracted from BioGRID (30) via the website: https://thebiogrid.org/downloadgenerator.php?fileid=143b00f05c23f53fcaab95cb1d2fd584 (**Supplementary Datasheet 2**)  Click here for additional data file
Genes (185): ADIRF, AMFR, AP2A2, ATG5, ATXN3, AXIN1, BAG3, BECN1, C5AR2, CCDC126, CHD3, CHUK, CPS1, CREB1, CREBBP, CRMP1, CRYL1, CTBP1, CTDP1, CTNNB1, DDX5, DNAJA1, DNAJB1, DNAJB4, DNALI1, DPPA4, DUSP10, ECH1, EGFR, ELP1, ERCC6L, ETV4, EVL, F8A1, FEZ1, FICD, FPR2, FTL, GAPDH, GARIN1B, GGA2, GIT1, GOLPH3L, GPRASP2, GRB2, GRM1, GSX2, H2AP, H3C10, HAGH, HAP1, HBS1L, HERPUD1, HEY2, HEYL, HIP1, HLA-B, HMG20A, HMGA1, HNRNPL, HOXC11, HOXC4, HSP90AA1, HSP90AB1, HSPA8, HTT, HUWE1, HYPK, IFT20, IKBKB, IKBKG, IL17RA, ING5, IPPK, ITCH, KAT2B, KIF23, LIG3, LLGL1, MAGEA3, MAGEB18, MAGEB6, MAP1LC3A, MAP3K10, MAPK3, MBD1, MBD4, MED21, MED31, MGRN1, MID1, MIPEP, MORC3, MPP1, MRFAP1, MRFAP1L1, MRPL11, MTOR, NBR1, NCOR1, NEUROD1, NME4, NPY2R, NUP58, OGDH, OPRM1, OPTN, OSTF1, PACSIN1, PEX11B, PFN2, PIAS1, PIAS4, PIK3R1, PLEKHA4, PML, PNKP, POLR2A, PPP2CA, PRMT2, PRPF40A, PRPF40B, PSMB7, PSMC5, PSPC1, PTGES2, RAB30, RAPGEF2, RASA1, RBCK1, RCN2, RFXANK, RHEB, RIMS4, RNF20, RNF31, RNF4, RPL4, RPS6KB1, SETD2, SH3GL3, SHARPIN, SIAH1, SLC25A19, SMARCAD1, SNX21, SP1, SQSTM1, STIP1, SULT1A2, SYT12, SYVN1, TACC1, TAF4, TCERG1, TKT, TP53, TPSAB1, TRAF6, TRAFD1, TRIP10, TTC23, TUBA1A, TUBB, UBAC1, UBE2D2, UBE2E3, UBE2K, UBQLN1, UBQLN2, ULK1, UPF3A, USP14, USP8, UTP14A, VCP, VIRMA, XAGE3, XRCC6, ZDHHC17, ZFC3H1, ZFYVE19, ZMAT2, ZNF451, ZNF655
